Paper: PMC2846930
Gene lists read by software from the paper's tables and supplementary files (Rummagene). Names were converted to human gene symbols, whatever the organism studied; row order is not kept.

Column: 1471-2148-10-64.nxml--Name
Caption: and in the Fab1_TCP domain across vertebrate orthologs of the PIKFYVE protein kinase (Table **6**)  Conservation of potential substrate-binding residue positions1CCT1CCT2CCT3CCT4CCT5CCT6ACCT6BCCT7CCT8CCT8LMKKSBBS10BBS12Fab1_TCP4
Genes (13): CCT6A CCT5 BBS12 CCT6B HSPD1 CCT8 CCT4 BBS10 MKKS CCT2 CCT7 CCT8L2 CCT3

Column: 1471-2148-10-64.nxml--Family
Genes (12): CCT6B BBS12 MKKS CCT5 CCT4 CCT2 CCT6A CCT7 CCT3 BBS10 CCT8 TCP1
